Source: Rummagene, which extracts columns of genes from supplementary tables. Genes are given as human symbols even where the study used another organism, and not in the table's order.

Genes (30): ALDH3B1, APOE, ATP11A, C3, CD36, CD47, CDH2, CFD, CHGB, CLU, EVA1A, FAM20A, FN1, GPC3, HSP90B1, MFGE8, MMRN1, PLAU, PLAUR, PROS1, PRSS23, SDC2, SERPINA1, SPP1, THBS1, TIMP1, TMC6, TMSB4X, TNC, VCAN
Column: BMRI2021-6752141.nxml--MCC
Caption: of maximum neighbourhood component (DMNC), and maximum neighbourhood component (MNC) in the cytoHubba plugin (**Table 2**)  List of top 30 genes of 4 modes of MCC, DMNC, MNC, and degree in cytoHubba pluginFN1C3SERPINA1TIMP1SDC2APOEGPC3SPP1CDH2VCANTNCHSP90B1EVA1ACHGBPRSS23MFGE8FAM20ATHBS1SDC4LYZCD36DCNCFDCD47PLAURJUNCLUQPCTCOL3A1ITGA2

Genes (30): ALDH3B1, APOE, ATP11A, CDH2, CHGB, CLU, COL23A1, COL5A2, COL8A1, DCN, EVA1A, FAM20A, FN1, GPC3, HSP90B1, MFGE8, MMRN1, OLR1, P4HA2, PROS1, PRSS23, SDC2, SERPINA1, SPP1, THBS1, TIMP1, TMC6, TMSB4X, TNC, VCAN
Column: BMRI2021-6752141.nxml--DMNC

Genes (30): APOE, C3, CD36, CD47, CDH2, CFD, CHGB, CLU, EVA1A, FAM20A, FN1, GPC3, HSP90B1, LYZ, MFGE8, MMRN1, PLAU, PLAUR, PROS1, PRSS23, QPCT, SDC2, SDC4, SERPINA1, SPP1, THBS1, TIMP1, TMSB4X, TNC, VCAN
Column: BMRI2021-6752141.nxml--MNC

Genes (30): APOE, C3, CD36, CD47, CDH2, CFD, CHGB, CLU, COL3A1, DCN, EVA1A, FAM20A, FN1, GPC3, HSP90B1, ITGA2, JUN, LYZ, MFGE8, PLAUR, PRSS23, QPCT, SDC2, SDC4, SERPINA1, SPP1, THBS1, TIMP1, TNC, VCAN
Column: BMRI2021-6752141.nxml--Degree

Genes (33): ADORA1, ALDH1A3, APOE, ATF3, BCL2, C3, CALCA, CLU, CXCL12, EGR1, FOSB, GPR83, HBB, HBG1, HBG2, IRS1, JUND, LGALS3, LPAR5, LRP2, MAFB, MYOC, NPW, NR4A1, OGDHL, PLCG2, SDC2, SDC4, TBC1D4, TCF4, TMOD1, TUBB2A, TUBB3
Column: 6752141.f1.docx-0-Gene
Caption: Table S1: gene list of 5 MCODE modules shown in Figure 3(b)  Click here for additional data file

Paper: PMC7817291
